Paper: PMC6797519
Gene lists read by software from the paper's tables and supplementary files (Rummagene). Names were converted to human gene symbols, whatever the organism studied; row order is not kept.

Column: CPR-52-e12669-s001.docx-1-Gene
Caption: mRNA were U6 and GAPDH, respectively. The primer sequences used are listed in Table **S1**  Click here for additional data file
Genes (22): CKB COMP CTSC DEPTOR EGR1 FHL2 FRZB HSPB7 INHBA KRTAP1-5 MFAP5 NATD1 NREP PLAGL1 PLPP3 PPP1R14A PRSS23 RGCC SEL1L3 SORBS2 STC2 TMEM200A

Column: CPR-52-e12669-s001.docx-1-Gene_1
Caption: mRNA were U6 and GAPDH, respectively. The primer sequences used are listed in Table **S1**  Click here for additional data file
Genes (22): ALDH1A3 BAMBI CDKN1C CLIC3 CPZ DBNDD2 ELN FAM107A FAM43A FHL1 GATA6 GREM2 INMT KRT7 MEGF6 MGARP PGM1 RHOB SCUBE3 SLC40A1 SYNPO2 TPD52L1

Column: CPR-52-e12669-s001.docx-1-Gene_2
Caption: mRNA were U6 and GAPDH, respectively. The primer sequences used are listed in Table **S1**  Click here for additional data file
Genes (22): C1orf198 CLEC3B DAPK1 EFHD1 IGFBP3 LIMCH1 MEST MGP MN1 NABP1 NGF NTN4 PDE1A PHACTR2 RDH10 ROR1 SERPINB2 SERPINE2 STC1 SUGCT SVEP1 TLR4
